Paper: PMC6125577
Gene lists read by software from the paper's tables and supplementary files (Rummagene). Names were converted to human gene symbols, whatever the organism studied; row order is not kept.

Column: 41598_2018_Article_31543.nxml--Class
Caption: for all three algorithms, with the largest observed for linear SVM (from 0.781 to 0.91**2**)  Discriminatory volatile metabolites of the pan metabolome (excluding core metabolites)Linear SVMCHBENESTKETALCALDS-CN-C
Genes (5): ABCD1, ALLC, C4B, GTF2IRD1, TP63
